Paper: PMC8043611
Gene lists read by software from the paper's tables and supplementary files (Rummagene). Names were converted to human gene symbols, whatever the organism studied; row order is not kept.

Column: IANN_53_1908588.nxml--Protein
Caption: and univariate Cox regression analysis to initially screen the 17 proteins as listed in **Table 1**  Kaplan–Meier analysis and univariate Cox regression analysis of differential expressed proteins (both p-value < 0.05)BAKBECLINEGFRGATA3PKCALPHASMAD3SRCARID1ARICTORSF2TAZANNEXIN1ADAR1SMACAXLGATA6CABL
Genes (12): ADAR, ARID1A, AXL, BAK1, DIABLO, EGFR, GATA3, GATA6, RICTOR, SMAD3, SRC, SRSF1
